Source: Rummagene, which extracts columns of genes from supplementary tables. Genes are given as human symbols even where the study used another organism, and not in the table's order.

Genes (9): SLC1A5 FABP1 CPT2 SOD3 GAPDH CAT GPX2 LDHA FDXR
Column: Data_Sheet_1.docx-0-Genes
Caption: All the PCR reactions were performed in triplicate. The primer sequences are shown in **Supplementary Table 1**  Click here for additional data file

Genes (280): FOLR2 ZSWIM4 EPHX1 CHN2 CEBPD TM4SF5 OTULIN TRPV6 PEMT IRF7 TRH ENHO PLSCR3 CD33 TFEB ITPR3 SLC39A13 ENTREP1 DHRS1 GATA4 CD93 LZTS2 AQP10 WDR18 HES6 RETSAT ZMYM3 RPUSD1 SMTN NR1I3 CEBPZOS CDC25B C19orf53 ACAD11 MOV10L1 OSBPL1A KANK3 CFP MEN1 FAM167B QTGAL CSF1 MOGAT1 TET2 ABHD3 MISP GNAT1 GALNT12 SLC1A5 GDPD2 CDC42SE1 NICOL1 BKGD FDXR LEAP2 ARRB1 BCAR1 PLA2G2D GADD45G PRLR FAAP100 GPX2 CPS1 EIF4EBP2 NDRG1 CRABP1 P4HTM GET1 NEURL3 BST1 ABCB8 NR1H4 CNOT12 CHPF FABP6 STING1 CIDEB RASA2 CBL GHRL LAMC1 CARS1 GBP2 ANXA8 MRPS2 RHBDF1 HYI TERB2 TMX1 CHTF18 DOK1 HOXB6 CAT OLR1 ABHD4 RPP25 FOXN3 ELAVL1 H3-3A TMEM101 PCSK4 GLS SLC51A C1QTNF5 CCDC116 RHBDL1 DBNDD2 C6 PKIG NDUFA1 GBP5 AHCYL2 SCAF1 GCLC HEBP2 MFAP2 CIDEC SLC16A9 BCL7C P3H2 RNF207 TLNRD1 SLC35B4 CLEC3B ABHD5 AP5Z1 CDC14B XPR1 DENND2B DYNC2I2 SMLR1 IYD ABAT SOD3 CD44 RHBDF2 NFATC4 FILIP1L TEAD4 TSPAN4 PKN3 GPR15LG MOCS2 JUP KIF12 CFI BCAM TLL2 ST14 ITGB4 ABCD3 NUDT12 FBXO31 ATP5MK ACP6 PYY MIIP EGFL7 PCP4L1 HSD11B2 SLC25A16 TSTD1 MAP1S BRAT1 EPB41L3 C4BPA TMEM65 SLC24A4 TCOF1 POLD1 NHERF2 SLC46A1 CSNK1A1L CDT1 INTS5 TTC39C SLC46A3 PTOV1 VPS37D MXRA8 CASP3 EPRS1 H2AZ1 SDC1 KCNN4 GCA SS18L2 CLEC1A TPST2 UQCC4 GNG11 GFRA3 CREB3L3 BPNT1 ETV4 TP53INP2 KRT19 TXLNA PARP10 CPT2 EXOSC6 FABP1 LRRC24 FBP1 LBH PLGRKT CLTB SLC36A1 PTPN1 H4C4 NCOA2 PCDH15 CREB3L1 MEA1 GPR155 SLC25A4 MOCS3 CCR7 TMEM109 NCOA4 GRN GBP1 IGSF8 PTPRCAP PUSL1 RPL13 ANKRD46 S100G ACADSB HSD17B11 C11orf68 GLUL MAP3K6 ARCN1 AFF4 OSBPL5 FERMT1 RMDN3 RPS16 NIPSNAP1 HID1 INPP5F SEC23A SLC6A4 SEMA5A PGK1 PLSCR4 MRPS26 BROX ANK3 PAPSS2 NIBAN2 RBPJ MPC2 H1-5 PIGQ HSD17B12 PRSS23 DDHD2 LDHA BOP1 PRPH FAM222B SLC9A2 PRELID3B ABCD1 PKDCC GPD1L FOSL1 PEX11A NUDT16L1 UNC13D PKMYT1 KIAA0513 CFD EMC9 CELA2A DAGLA TCIRG1 ARAP3
Column: Data_Sheet_2.xlsx-Table_S4-Unnamed_2
Caption: weaned piglets, including 234 up-regulated genes and 222 down-regulated genes (weaned/sucking, Figure 2B and **Supplementary Table 4**)  Click here for additional data file

Paper: PMC7181064
